Paper: PMC4969713
Gene lists read by software from the paper's tables and supplementary files (Rummagene). Names were converted to human gene symbols, whatever the organism studied; row order is not kept.

Column: jad-53-jad151146.nxml--Enzyme
Caption: of AVN-101 remaining after 30-min incubation with each cytochrome at 37°C are presented in **Table 7**  Metabolism of AVN-101 with human recombinant cytochromesHLMCYP1A2CYP2C8CYP2C9CYP2C19CYP2D6CYP3A4
Genes (7): CYP2C9, CYP2C8, OSBP2, CYP3A4, CYP1A2, CYP2C19, CYP2D6
